Source: Rummagene, which extracts columns of genes from supplementary tables. Genes are given as human symbols even where the study used another organism, and not in the table's order.

Genes (7): CD163L1, DIXDC1, FBP1, LOXL2, LRRC32, NDRG2, PDK4
Column: ijms-24-01171.nxml--Gene_Name
Caption: **Table 6**  Selected miRNAs target specific mRNAs and the signalling pathways that they are linked to, according to the Ingenuity pathway Analysis (IPA) database. “Adapted with permission from Takala et al. [6]. Copyright 2022, Scientific Reports”CRABP2JMJD7-PLA2G4BFZD2SIGIRRLSM1ETFAATMINGHRLPDK4SPCS1MT-ATP6PDE12RRP1BTARBP-2GZF1NRAS

Genes (20): ACAA2, ALG13, ANKRD23, BRF1, CCER2, CRABP2, ETFA, GHRL, GRIK1, HSD17B8, JMJD7-PLA2G4B, LY6G5B, NPEPL1, ROM1, SIGIRR, SLC25A42, SPINK4, ST14, ZBTB34, ZNF48
Column: ijms-24-01171.nxml--Upregulated_Genes

Genes (25): ARL2BP, CHCHD4, DCTN2, DEDD, DSTN, EDARADD, ENOX2, GZF1, HSPA1L, LSM1, MEN1, MRPL9, MT-ATP6, MT-CO2, MT-ND1, MT-ND4, MT-ND5, NDUFA7, NIT1, OTUB1, PAIP1, RHNO1, SLC10A3, SPCS1, TRAPPC2L
Column: ijms-24-01171.nxml--Downregulated_Genes

Genes (12): ATMIN, CRABP2, ETFA, FZD2, GHRL, JMJD7-PLA2G4B, LSM1, MT-ATP6, PDE12, PDK4, SIGIRR, SPCS1
Column: ijms-24-01171.nxml--mRNA_Target

Paper: PMC9861571
